Paper: PMC6332781
Gene lists read by software from the paper's tables and supplementary files (Rummagene). Names were converted to human gene symbols, whatever the organism studied; row order is not kept.

Column: RTH2-3-49-s004.docx-0-Marker
Caption: Click here for additional data file
Genes (6): CD34, CD36, MCAM, PECAM1, PROM1, PTPRC
